Paper: PMC7201246 (part 2 of 3)
Gene lists read by software from the paper's tables and supplementary files (Rummagene). Names were converted to human gene symbols, whatever the organism studied; row order is not kept.

Column: ADVS-7-1903410-s003.xlsx-P3-Gene_refGene
Caption: Supporting TableS2  Click here for additional data file
Genes (148): EGFR, HOXD3, TP53, IGSF8, SALL3, DENND2D, SPRY4, GALNT8, TTN, TMEM201, FSIP2, MKNK2, BMP4, SLC9D1, ARHGEF6, ESF1, ADCY7, ZSWIM8, NRXN2, KMT2D, LMTK3, BTN3A3, SKIC2, PLPPR3, CPED1, TECPR2, MGLL, OR2T27, THRSP, ABCA1, SLC39A9, TPH2, ATP2B2, SLC25A29, SACK1A, ZNF219, POU2F3, MYH7, ZBTB43, NCK2, RB1, PCDH10, PRR5L, NRG3, TSC1, KIAA0319L, USP26, PRG4, SPATC1L, ZNF12, FAM193A, DLGAP1, PLXNA2, CREB3L1, DSG3, TRIM29, NAT1, RFX2, MAGEL2, DYNC1H1, SLC37A1, ADAMTS15, BTN2A1, PLEC, POU3F3, MYH8, PROX1, MCCC1, PRAM1, MUCL3, SETDB1, SP5, SIPA1L1, TGM3, ANKRD26, ASIC3, EOMES, FRMPD3, RBM6, ZNF846, SETD1B, OGFR, RADIL, SDK2, RNF225, SLC60A1, PCDHA1, TRIM47, SLX4, ADGRB1, DLG1, CSMD3, SF1, SNX17, POLR2A, TMEM18, PRKD2, FAT4, ANKRD9, SPTBN4, PTPN14, MUC16, STAT3, ZBTB7B, VGLL3, DRD1, GSDME, TRABD2A, LAMB2, IRS2, ATP2B4, ADAM22, ZBTB21, EPG5, ZKSCAN3, AMPD2, LUZP1, C20orf96, PRR12, SIPA1L3, ALPK2, DTX1, ADAM19, GATA5, RALGDS, TPTE, PIEZO1, ZFHX2, SAFB2, NAV2, DNAH17, WWC3, PAQR4, TXNDC5, MUC1, PDZRN3, ZNF318, HIPK4, C1orf122, SLC38A5, PSMB11, AP4B1, TM9SF3, CACNA2D1, KRT13, IGFBP3, NFAT5, TRDN

Column: ADVS-7-1903410-s003.xlsx-P4-Gene_refGene
Caption: Supporting TableS2  Click here for additional data file
Genes (276): RUFY2, SCAF1, TXNDC2, PRDM13, MANEA, MEX3D, SLC66A2, GLYATL3, PEG3, DCAF12L1, TNIP1, FAM43B, MAGEL2, ZNF777, SLC6A19, SEM1, LRP1B, SURF6, VEPH1, ZNF615, STX4, TCHH, SPSB1, CRB1, NBEAL2, RIMS2, SRRM2, DENND3, LRRIQ3, ECI1, IRX4, CACNA1H, NUP62, NLRP11, COL9A3, OTOF, FAM50B, KRTAP10-4, ZMYM4, NELL1, ZNF365, POM121L12, HSPB6, SGCB, CDH18, TSR1, NXF1, MUC6, PRDM7, BTBD8, POU2F1, CMBL, PTBP3, SCFD2, PLCB1, SLC6A18, ADAMTSL4, MAX, AOX1, IRS4, NUP214, MATN4, DET1, SNTG1, UXS1, NCOR2, RBMS1, OR2G2, KATNA1, MYH8, METTL13, CUX2, NWD1, SRSF5, NCOA6, CSDE1, SCN4A, CCDC71L, FOXA1, MPRIP, PPP1R17, NLRP4, ZFAND2B, PHOSPHO1, ZBTB47, MLLT3, RUNDC3B, MLH1, WDR81, FOXJ2, PHF12, TNS2, HR, NR4A3, SLIT3, TMEM63C, GRIK5, PWWP2A, ZNF844, ZNF607, GAB2, MUC1, PTGER4, RYR3, ZNF880, IGF2R, ABCC12, IKZF3, PKM, HAS3, SLC39A8, EPG5, GATA3, ADNP, MAP3K15, TFDP3, NOS1, JADE1, ALMS1, PPP2R1B, SPINK2, OLFM3, SFRP2, DENND2D, DRAM1, MAN1B1, TSC2, MAP3K1, VPS13B, VCAM1, RSPH6A, PPT2, SMARCA2, JPH2, EYS, RGS4, POLE, IGFN1, CCDC14, ZNF385D, SEL1L3, DNAL1, TEX264, CHPT1, CDC42BPB, FAM222A, ABCF2, PRDM1, BCL2L12, RIPOR2, CPLANE1, NUMBL, PSKH1, BRD3, CCKBR, WNK1, ATP13A2, MFSD12, CDHR5, UNC80, TARBP1, BSN, TERT, MPP4, FNDC8, CELA2A, RBM12, FAM117B, DYNC2I1, UBC, TTN, VEGFC, PUM3, SCN1A, AAK1, COLEC12, KDM4B, POU4F2, TRIM37, RNF166, SLC13A1, GOLM1, POM121C, ACTL9, RNF225, NFKBIZ, FRMD5, TCFL5, P2RY6, PANK2, POLD1, USP4, RUFY1, DLG4, STARD9, SLC7A14, FUS, TP53, SIAE, ZNF316, TRAK1, PAPOLA, RRP12, USP31, KMT2D, STAT1, PENK, UROD, MAP1A, ZNF675, ZMAT3, TOR1B, CFAP36, COLQ, CPT1A, CD37, RAB11FIP5, RETREG3, ACCSL, OGFRL1, DACH1, IL2RB, MSANTD2, FLACC1, JCAD, COQ6, SBSN, E2F7, ZNF827, OR2L2, RFWD3, RFLNA, RADIL, ZWINT, PKHD1, ZNF263, TULP2, SLC24A5, F5, SLC25A34, RYR2, MPHOSPH8, ANKRD26, MEGF6, ZAR1L, ZNF18, NTN1, ACSM5, FLNC, PPP1R10, ARID1A, KDM5C, CCDC138, DSCAM, CEP192, PIP5K1B, CAMK2G, GDAP2, MAEA, EPHA2, WDR7, CNTNAP4, FGF12, PLCG2, RALY, PRKD1, GABRG3, S100PBP, RSBN1L, GTF3C3, NOL4L, SEC63, OXSR1, PRAMEF12, KCNU1, THAP4

Column: ADVS-7-1903410-s003.xlsx-P5-Gene_refGene
Caption: Supporting TableS2  Click here for additional data file
Genes (243): EFHC2, CITED1, SLC41A3, SPTB, INTS6, TEX47, LOXHD1, C1QTNF7, CDKN2A, KRT34, EIF4ENIF1, HMCN2, SLC22A12, UBE4B, LAMA2, MMP24, GNL2, PDE1C, OR2F1, MCUR1, PTPN23, NCK2, ZNF248, ARFGEF2, NKX2-4, MLLT10, GRIN2B, EVL, PRKCB, SPRED1, HSPA12B, PTCHD3, TRIM36, FSIP2, TIMP1, TMEM14B, RYR2, PDE9A, EXPH5, RPTN, FAM20B, RUFY2, NUBP1, SPN, ANK2, CNTN3, SLC1A2, ASB11, MON1B, SLC41A2, POR, SVOPL, ZBED4, ZNF786, EYS, CSMD3, TTN, CUL1, GET4, MAP7D3, PLAAT5, PRR5L, ITPRIP, UNC79, TROAP, UNC5D, SLC9B1, KCNAB1, CFLAR, PIANP, PPP4R3A, FBRS, ARHGEF2, PCDHB16, AIG1, TRPC4, CELSR3, AGT, SRSF10, FNIP2, SP9, JKAMP, SFPQ, PRDM8, DPP4, SETX, TPR, KLHDC10, HS3ST5, ZNF148, PRKCA, IGLL5, ARHGAP6, GCNA, PRIM2, PPM1H, STK24, RPH3A, DLC1, GEMIN8, MAN1A1, FA2H, SORT1, RIMOC1, LRTM3, PLCH1, SCN4A, INTS7, LARP1, SLC38A12, ZNF75D, TMEM158, PPP1R10, ASCL4, ABTB1, CRISP2, NOTO, TANC1, BAHD1, ADCY1, OCA2, NWD2, PTGER3, SEMA5B, GPRC6A, ASCL1, DALRD3, SKOR2, VAC14, SLC67A2, WNT3, SLC35B3, TMEM42, ANKRD26, KIF16B, PLPP4, PTCH2, GALNT17, KPNA6, ING3, EPB41L5, ZEB2, ARVCF, TASP1, PRRC2A, CACNA1G, ATAT1, LRP5, NINJ1, OR51I2, ENOPH1, ITIH5, SRCIN1, ZNF318, CELF1, KCNA2, GALNT6, ZNF713, TPK1, OR14J1, KCNA4, COP1, ASB15, PAQR7, CYGB, RNF144B, SBNO1, ANKZF1, EPHA5, RADIL, OR4K1, GATA4, HOXB13, UGGT2, FAT1, BCAR1, WDFY4, ZNF644, MACF1, VPS36, RASA1, PROSER3, SEC31B, SSTR2, EIF3A, TRIM47, GJC2, FCHSD2, XKR7, CDC20, CASP2, SCN7A, ALK, SENP5, ATP8A2, LRP1B, RFC1, MMP16, GIT1, SLCO1A2, CHD4, TMX3, C22orf31, PAPSS1, DTNA, ZNF768, TAFA4, COL15A1, ERN2, OR13A1, ST6GAL1, AJUBA, CREBBP, NOS3, DNAH5, OBSL1, GOLGB1, IGFBP3, METTL6, PURA, ELMOD3, ACOT12, CCDC110, USP34, ZMIZ2, ADGRV1, C2, SGPL1, NRF1, CDC7, ATPAF1, CPEB3, KCNC2, PCDHGB6, AIMP2, KRTAP10-9, KMT2C, CDC37L1, S100A10, KIFC1, SRGN, LEPR, A2ML1

Column: ADVS-7-1903410-s003.xlsx-P6-Gene_refGene
Caption: Supporting TableS2  Click here for additional data file
Genes (563): PPP4C, UBR4, CHD7, SERPING1, PRRC2C, TTLL7, BOLA1, UNC79, RAB11FIP4, ZNF594, COPG1, DLG3, WDR35, CHRNB2, CARNS1, ATF4, ZNF418, GTPBP1, DNAH3, BTN2A1, SIRPD, USH2A, BCAR1, SLC12A2, DPM1, GPR139, CCKAR, MBD5, APH1A, STT3A, HSPG2, GPR149, SEMA3C, OBSL1, ATP8B1, ATP11C, TBL1XR1, SLC10A6, SYNDIG1L, ATP5F1B, OR51V1, MRPL51, TRIM10, PTX3, PXDNL, HNRNPC, MMP9, OR5P3, LCTL, ZNF599, JMY, NCR3, COL19A1, APOL3, OSBPL3, BPIFB2, LMO7, CDH10, PPP3R1, KMT5B, DNAH14, ZFR, KLHL30, TAF1L, USP35, TRIM2, PIK3CA, LRRK2, ZNF804B, CSNK2A2, GPR37, DARS2, RBM5, MKRN3, LHX9, DLGAP2, KRTAP10-12, NTS, LRRFIP1, IL18RAP, ZNF408, TAS2R5, RFPL2, KIF26B, PPM1B, TRPA1, CDKN2A, PRKD2, RNF215, APOBEC4, SCNN1A, ZNF844, RYR2, NALCN, LRRC32, SLC35H1, EIF3A, STAT5A, HABP4, FILIP1L, UROC1, COL2A1, C2orf81, SLC35A4, ZSCAN18, CYP2J2, CNGB3, SYT17, QRICH2, TRIM66, CCNE1, MYO10, PLSCR5, SPSB3, ILF2, EHD2, ARMC8, PLEKHM3, CLPB, PSD3, PDE4DIP, ATM, NOL4L, DNAH17, SCN2B, MAP3K20, PPM1M, HLA-DRB5, ICE2, KCTD7, MYO7B, CRISPLD2, HERC2, CENPE, EPB41L3, TAF4B, SPATA16, SPICE1, VPS13A, CYP4F22, IL1A, DIS3L2, DENND5B, IFT172, CPLANE1, FZD4, RHBDF2, CAPN12, APOB, ADPRHL1, KLC1, RNF111, TBC1D12, DCAF4L1, COMT, TENM4, RALB, UNC80, PTPN13, NUTM1, TTC7A, SERPINE2, CDC50A, NLRP1, CLIC5, SNAI3, STXBP4, NCOR2, PXN, XAF1, RTL10, IL37, INSIG1, TRAK1, SEL1L, PRG4, SPMIP6, KPNA2, MYO6, RCC1, OXSR1, TEX15, CAMKK2, ZNF248, ZNF682, FBXO31, BBS5, KLHL6, EFHC1, MANEAL, TLE4, EP400, NBEAL1, GRIA2, STRBP, FRMD4A, GLB1L, CACNB2, NPY5R, ZNF749, FAM107B, ZNF57, DYM, NF1, GTPBP3, APOBR, CACNA2D1, UBE4B, PKLR, DCT, MPHOSPH8, KRTAP7-1, MYH6, JAK1, PITX2, EPRS1, GRID1, ZNF280D, CEP112, MED15, OR9G4, CCM2, MYH9, PDE1C, IL31RA, KIF4B, UTP20, DAGLB, MYOCD, EBF1, CUBN, RTN4RL2, SMARCA2, SMTN, PHF14, YEATS2, NUDT4, MAP1A, LENG8, FBN1, CACNA1B, FMN1, TOR1AIP2, ZNF256, NELFB, OR51E1, ABCA12, CIB1, NOD1, OR10A2, ACP4, ARMCX6, CSMD3, ASL, TAAR8, OR2T1, CAMTA1, SGO1, CPNE1, ELF4, ITGA8, FBXL17, NSMCE4A, TEX47, TMPRSS11B, FMN2, JUN, MRC2, MGMT, CHCHD3, RYR1, FXYD3, TBX22, TPM4, BSND, ADAMTS18, ZNF714, LCE2D, HECW2, KPTN, ZIC4, RABEP2, LRRC43, PXK, VCAN, ZC3H10, TTN, CRTC2, PPM1H, XRN2, KDM3A, NIPBL, ZFAND2B, CDH9, RETREG1, AAK1, ABCA5, KIAA0319, ADAM23, AGBL2, ATR, EEF1D, XPO5, TP53, NR1H3, ANKLE2, NRXN3, ZFHX3, CHRNB3, HRH1, SARM1, BNIP2, PRKAA1, RILPL1, SLC38A1, VWA7, JPH1, CLEC6A, AASDHPPT, EMILIN2, PI4K2A, KANK3, ZNF93, ZNF544, ZKSCAN2, POU6F2, GABRA5, CDC7, BAG4, ZNF90, C1QTNF4, OC90, ARHGAP33, ARHGAP39, HHLA1, HCN1, KCNS2, GCA, DNAH2, PHLDA1, MAEA, NLRP13, ZNF200, ZNF112, ALMS1, PPWD1, TUT1, OR10C1, SMARCC2, WAC, MPEG1, PROM2, LAMC1, DNAJC4, AKAP13, MRPS28, NEMP1, OTUD1, SLC6A19, STAB2, DOCK4, TUBB2B, GRTP1, MMD, SF1, VSTM2B, CASD1, SPEF1, ZNF335, CCNP, KEAP1, ARL4C, ISM2, MYO16, NOTCH1, TRIOBP, PAPPA, CDH23, KCTD17, PAPPA2, NUPR2, LAMA1, SEC61A2, CDH12, ITPKB, CDC42BPA, PER3, NEFH, ZNF683, TMCC1, TRRAP, ADAMTS16, DLEC1, NOTCH2, TSPYL1, SLC24A3, GLYCTK, ZNF676, ADRA1B, WDFY3, PLCL1, FAM110A, PLA2G7, LSR, PREX1, PRLR, MEX3C, KLK1, TRPV1, RARB, GABRA4, PSPH, INSM2, PCSK1N, CDKN2AIP, KCNQ5, MPDZ, KBTBD7, PTGER4, DDX24, RAPGEF3, PLAGL1, CYBB, ZFAT, DAP, AKAP9, DAGLA, TARBP1, TAC1, C19orf44, FGF13, MKI67, ECPAS, SETX, KRT40, ZNF70, RGS4, CNNM4, OR10R2, FAM91A1, HSPA1L, ANXA2, WBP1, SLC39A1, SNTB1, KMT5C, MAF, MCOLN2, LRP8, CDHR5, HDC, OTOS, FHL3, GLS, AOPEP, THSD1, RUNX1T1, LAMB4, UBE2W, NPAP1, VPS13C, CECR2, PCNX1, SLC17A1, KLHL27, ADH1A, CUL9, MIB2, LRRC31, CCSER2, SPRED1, FAM120C, MROH2B, VCAM1, VMP1, FANCD2OS, NUP37, GP6, PNPLA5, AIDA, CNTNAP2, POLA1, MUSK, EVA1A, GRM1, CD27, LHFPL3, PRRC2A, RBM46, ZNF318, KIAA1549, FAM47C, PIK3CB, H3C10, FAN1, AMDHD2, CARD19, PFKP, BSN, ZDHHC19, SLC35F2, IVL, OSMR, SGPL1, IRF7, BLTP1, MYOF, ITPK1, PDE8A, TUBGCP6, ZNF813, RNF170, CRP, CCDC39, TRIM65, ALDH1A2, FBXL14, ATP11A, BTN3A2, ZNF691, ZFHX2, HK1, SLC25A11, TMPRSS12, FASTKD3, HOXB13, ZNF532, CBLN4, ZNF429, CAPN9, TACC1, AKAP1, P3H1, NCBP3, PLA2G4C, OR5T2, ACVRL1, TRPM8, LFNG, TRAM2, NECTIN1, LDHB, SLC35A5, GPC5, NTRK2, RNF213, CLEC14A, ST6GALNAC2, ALX1, ROBO2, NEDD4L, DNAH5, FGF9, STAG3, VSIG10L, F5, CFAP53, USP15, ZNF480, ACTBL2, TATDN3, CATSPERE, FCRL3

Column: ADVS-7-1903410-s003.xlsx-P7-Gene_refGene
Caption: Supporting TableS2  Click here for additional data file
Genes (148): BCL11A, AMPD3, LRRC41, CES5A, CACNB2, TRIM7, TBKBP1, PEG3, ARIH1, EBLN1, IRF2BPL, UBC, USP34, LRRCC1, OR2T6, KRTAP4-5, PCDHA3, ELP6, KCTD12, TBPL2, IRF2, ZNF667, PRICKLE2, ADGRB2, SMCHD1, TGFBRAP1, LILRB5, CNTF, BCL2L2, SPATA1, SERPINH1, TMEM59, H1-5, TBC1D1, KRTAP4-2, GNAS, TGIF1, NCOR2, RALB, PLPP3, OR51T1, CANT1, SPINT1, ANKRD17, INSM1, MCF2L2, ZNF257, CCNH, CPEB2, GPR39, GOLGA4, KLHL33, UCP3, ZNF668, LCE2D, VEPH1, SNRK, RINL, ABCB5, TCHH, SHROOM3, PAFAH1B2, TTN, FAM117B, FRMD3, AP5S1, ERLIN2, PFKFB2, OR2B3, HOXA4, DNER, HLX, ZBTB14, TAF8, KLRG1, PCDHGA11, TRMT61A, CERCAM, VWA5B2, B3GNT8, FAT1, VCL, TSPAN15, VCAN, ARID1A, KANK4, STRN4, TJP2, CRNKL1, TRIM2, ITGAX, CELF2, TP53BP1, UBIAD1, MUC17, PTGIS, PLEKHM3, ZNF844, PCDHGA6, BRINP1, CFB, FBXO36, STPG2, INSYN2B, DCC, TMEM26, CUX1, RTL5, MTNAP1, SETD2, CEACAM19, DSPP, NAV3, DMKN, CLEC4M, STIM1, ADAMTS8, B3GNT9, MADD, ZNF708, MIOS, TOX3, ARL6IP6, ZIM3, RETREG3, OSBPL3, MAG, PTCH2, CHRM4, ABCC11, NDEL1, KCNC1, PLEKHA4, MAGEL2, UCHL5, TSLIG2, APH1A, NAV2, ENPP6, TYSND1, PKHD1, DYNC1H1, ZNF791, HSPB2, CEP44, KLHDC4, TLN2, KRTAP1-3

Column: ADVS-7-1903410-s003.xlsx-P8-Gene_refGene
Caption: Supporting TableS2  Click here for additional data file
Genes (803): CDC27, DUSP23, ADGRG7, RNF38, TAS1R2, LAMB4, SEL1L2, RBM20, PPFIA2, FBXW7, MEGF8, CDK18, RIN1, ZSCAN9, BRD10, ZSCAN29, WBP1L, MAU2, GALC, RFX5, ACTR1A, NRBP2, MIS18BP1, CASP9, RNF170, ETV1, DPP6, DICER1, OR10R2, CPS1, NONO, CDH24, NR2F1, PTRH2, EMC7, TLNRD1, CMPK1, RIN3, NUDCD3, JAKMIP3, ABCB4, BDKRB2, PPP1R9A, FLT1, ITGB3, RPL4, MSH2, RASA3, ELOVL5, ANKRD33B, NUDT16, TCTN2, SLFN13, HJV, CGA, AOX1, RMDN3, ZNF608, AGRN, TARS3, ZEB1, ARFGEF1, OR5I1, OR4K2, H2AC6, CYTIP, POLR1B, WSCD2, PLA2G4F, ZSWIM2, SERPINA4, GYPC, XKR7, GPR107, ZNF470, LRRIQ4, DOT1L, CASR, SKOR1, KCTD2, ANK1, STAB2, NPHP4, CACNA1E, CUX2, LMO2, IPO4, LRP1B, NUP58, THPO, ACIN1, PIK3C2G, GJA3, RNF31, RBM42, CHD6, MIB2, UEVLD, NTM, PLCB2, PSMC1, ESR2, PHOSPHO1, DUSP10, LCE1F, RELA, PTTG1, KRT33A, CDH11, PCDHA13, RINT1, ITSN1, SELL, RYR2, CLIP3, KIF3B, PTGER3, SCN11A, DNAH14, KIF19, OR12D2, ADRA2A, KLHL18, ABCA13, SPTY2D1, F13A1, ZDBF2, QRICH2, TMEM131, ANXA3, HGFAC, CCHCR1, LRRN3, DEDD, HIVEP2, CPNE5, MED12L, OR14C36, MAN2C1, DUSP19, OPN4, GIT2, TSHR, PARD3B, FAM149A, NWD1, SORCS1, A1CF, SKOR2, CD28, KPTN, CES3, RYR3, ZSCAN10, RPAP2, KSR2, CPXM2, KMT2D, ASPG, ESX1, AASS, UBXN4, POLR1G, ZNF646, PRNP, SIRPB1, KLHL4, RUNX1, APOB, CYP4F22, RARG, CNOT3, SLC39A10, FST, NDUFA10, KBTBD11, COL3A1, AP2A2, DSCAM, IGSF11, GPR34, NTRK2, KCNA5, MACC1, VTN, ZBTB49, WDR26, PLXNB2, RPAP1, PEPD, ZGRF1, ATRNL1, CCDC198, MTOR, HIVEP1, GFY, TFAP2B, VPS13A, GDPD1, NOTCH4, FAM174A, RAB11FIP1, LRRIQ1, CARMIL1, ARHGAP45, NTF3, TTN, EWSR1, MAP3K4, SCN1A, VSIG8, ADD1, B4GAT1, CPEB2, NDRG1, ZNF496, BCOR, PPP4R3B, NLRP8, PRRT4, RFX1, MCM7, NEXMIF, PLEKHA6, FAM178B, IGFALS, APP, COL6A5, PSKH1, ATR, PTCH1, EIF5A, SCAF8, ARFGAP1, CENPF, ADAMTS2, PSMG4, MFAP3L, DLC1, SLC9A3, SPG11, LRFN5, TTC21A, MAML1, DMD, CHIC2, ZNF445, STRA6, MBP, ADGRL3, SLC44A4, CLIP2, DMXL2, SLC1A1, CNOT1, GAL3ST2, MAP3K1, HS3ST5, ADAM7, PI4K2B, RNASE13, TIMCC, RBM3, CACNA1D, CCDC159, ZIK1, PAK3, MFSD1, TDRD6, CFAP69, SETMAR, TRPC3, PLPP5, KCNJ5, LTBP3, HLA-DPB1, TSPAN15, TRDN, CACNA2D1, GJB1, TNXB, TEX9, PDZRN3, SINHCAF, RBM24, DERL1, LUZP2, PLXDC2, NPY5R, TTC14, INTU, FAM168B, RNF213, RALGAPA2, LRRC7, ALK, GMPR, TMEM119, CEP72, PDCD10, LPCAT1, KCNT1, MUC22, BRWD1, PAPPA2, DDX24, DPP10, KIF2B, PLD3, SLC26A7, TXNDC2, LANCL2, SLC18A3, CBX2, TTI1, CEP70, MUC16, GGNBP2, ADAMTS3, TEX35, ZBTB7C, SPAST, SWI5, AMFR, CHN2, CNKSR1, ADAMTS16, KIFC1, UNC5D, PTPRJ, ANKS1A, TDRD5, CD1A, OTUD5, RANBP10, RBM26, SLC7A13, TADA2A, RAD51B, IARS1, FANCM, PPP4R4, UBE2E3, OTOGL, ADGRA1, NOL9, FOXP3, ZNF3, GAB4, NAP1L1, CELF5, SOWAHB, NCAM1, NSUN7, DCP1B, TAF1L, ABCC10, CLEC4D, DMXL1, CECR2, FAM133A, OGA, BIRC6, IRS2, MYBPC2, AUTS2, CHST2, PGAP1, TTC29, PDP1, RANBP6, RBMS1, FCGBP, NR4A3, PPP2R5A, C16orf46, SHE, H1-5, RLF, CYP3A5, ADAM23, FBXO17, AAK1, PRL, SOX3, TBC1D8, PTPRB, SKI, NUMBL, PLCL1, CSMD1, SEC16B, GLYATL1, FAM81B, MAP2, CEP295, MRI1, ATP13A2, NCAPG2, ELFN1, SLIT2, AP5Z1, MVB12B, USP46, SFTPC, OR1J1, HMBOX1, MAPK10, TGFB2, EGFLAM, ADCY5, NAMPT, ARHGEF33, DEPDC4, RPL18A, PRPH, MICU3, PIWIL2, SPOCK3, DNAJC13, CNTN6, MYH7, PBRM1, EXPH5, FMO3, PTGER4, ZNF771, EIF3B, DEPDC5, OR52A5, IL15RA, SACS, CACHD1, EIF4G2, OLFM3, TRIM38, SLC30A10, NELL1, CCDC54, CHMP4A, CCDC138, COL1A1, KIAA1217, MUCL3, DRC1, ELF2, C10orf71, TPO, SHMT2, SPTA1, NWD2, IL10RA, KAT5, CTSG, AHNAK, PURA, PDE4B, TFPI, PPIL6, RAB11FIP4, CRIP2, MUC17, ZNF211, PER1, KCNG3, MLLT3, TNRC6C, SMG6, RANBP3L, FKTN, IGSF3, HSH2D, ARHGAP19, GRIN2A, DNMT3A, LGALS3BP, CWF19L2, CTF1, UGT1A7, EML1, CTNNA2, ZNF134, OTOG, KCNQ5, SLC6A11, IZUMO1, BHLHA9, AP2A1, SLC27A1, RAPGEF1, ZPLD1, ZNF510, PPM1J, UFD1, DTX3, ICAM4, SAMD9, GPR65, LUM, AKAP1, MFF, CD22, TMEM132E, FAM163A, CDT1, HLA-DMA, DNAJC21, ZNF518B, ZNF546, PPP2R2C, TANC1, FUS, ADGRV1, GOLGA3, C16orf78, NECTIN1, AGAP2, ARHGAP9, ATF7IP, FOXN4, UBE2QL1, ABCC5, ZNF746, IRAK2, SLIT1, ZNF844, TET2, CDH4, OR3A2, ASIC2, ZFHX3, IFT81, STK24, SNX13, CATSPERG, ARVCF, OR1N2, HERPUD1, TRMT1L, NFIC, ARL4C, LRP8, HPS5, TRIM59, CEP104, F5, CRAMP1, RUBCN, CPNE4, IFT80, CARD14, MYL6, BFSP1, INSRR, TP53, TJP3, UBAP1L, HGSNAT, MAP4, C19orf44, FGF5, FGFR1OP2, WNK4, MAN1A1, TLR7, SYT9, MARVELD3, ACTR3, FBXL18, SEMA6A, DTD1, DOK2, ADAD2, OR2L3, GLI1, COQ8B, USH2A, MED13, PAWR, NCAPD3, FBXL13, DCAF13, TMEM140, PMPCA, SPIN1, CUTA, TOR1A, POTEA, SCNN1D, DERL3, FCRL5, LAX1, SRCAP, OSBP, ADAMTS20, GBP7, ZNF511, TMEM94, BACE1, TMEM106B, CYP26B1, INHBA, HEXD, CDC42BPG, EGR3, TJP2, SPART, RAD51AP2, NCF2, ADAMTS4, WDHD1, SLAMF7, SDK1, MAP7D3, PPIP5K2, ABI2, ZNF691, ACAN, NBR1, AKAP8, SETDB1, CRH, CHGB, FASTKD4, KLHDC3, MACF1, CST3, TSPYL5, XIRP2, CNOT7, EHD1, ZNF780A, VCAM1, NCOA6, AIG1, ATRAID, SRRM1, IP6K2, INTS1, BMP6, SLC44A1, RUFY3, KRT82, ANK3, FAM227A, PRPF3, MALRD1, MROH2B, ZNF775, C1QC, PLCL2, LRP2, FCRL3, LLGL2, DCTN3, ZSCAN23, DUSP4, APBB3, DYNC1H1, KPNA5, MYH4, CITED2, FAT4, UNC5C, KLHL40, UBN2, OBSCN, TET1, TDRD9, PROX1, TNN, CHPF2, CRTC3, FBLN5, MAP3K9, AGTPBP1, ZFP42, NACAD, TMTC4, UNC13C, MLEC, KAZN, PTCHD4, ANKRD35, KEAP1, OR10P1, PLEKHA8, EPHA4, HMCN1, MYOM2, HSPA4L, TFCP2L1, MCTP2, LY86, ZNF524, PRRC1, TRIM28, OR2M7, BRDT, ABCF1, SYNPO, ARMC2, PCDHGA2, PDE4D, NPC1L1, GIMAP6, MED1, TPM1, GNAS, PIEZO2, CIBAR1, ZNF777, FLNC, ASPSCR1, OR14A16, ERI1, SLC25A22, KRT33B, RGS7BP, SASH1, TMEM120B, MON2, THADA, TSHZ2, HLA-DQB2, NOD2, CBLN4, TPP1, CORIN, UGDH, TLN2, CAMK2B, INSYN1, MUC1, WHRN, FOXL1, SELP, NRXN1, SP140L, HEG1, ADAMTSL1, AFF1, TENM3, RHOBTB2, ZSCAN18, CACNB1, SLCO6A1, BLTP1, LMNTD1, OPCML, DUSP22, CDK1, TRAPPC9, PIK3AP1, FBXO28, KLB, EEF1A2, PPP1R13B, ZNF638, PROB1, CEP170, ZKSCAN1, HECW2, MYO7A, CA8, DSTYK, CFLAR, BRPF3, ASAP2, ITGB3BP, FAAP100, SIGLEC1, ST3GAL4, CHRNB3, SPTBN4, PLXNA4, TBC1D10A, CYREN, PEG3, TRPM4, IGF2R, ARAP2, P2RY2, CHL1, KLF3, TNR, MLH3, MYO7B, ABTB3, SSX2IP, TOP2B, MYH15, ZSWIM8, PMEPA1, CRB1, ANK2, MEF2D, PTPRO, OR5B17, RPRD1B, GMPPB, ZNF112, GPC1

Column: ADVS-7-1903410-s003.xlsx-P9-Gene_refGene
Caption: Supporting TableS2  Click here for additional data file
Genes (286): LCE1A, KPRP, ZBTB10, UBR4, SACM1L, HS6ST3, G3BP2, KIAA0513, MOBP, NEDD9, OR4D11, TRPC3, TERF2, BCAR1, SLC29A1, ZNF524, LIPN, PCDHB8, RAD9A, TRA2A, DNAH3, NPR3, EPB41L3, DEFB110, SHROOM3, PALLD, ATAD1, NHERF1, MPP1, ALG1, SRPX, TBX15, PSMD11, SYNPO, FLG2, ASIC5, CMYA5, MUCL3, KIAA2012, ABCC4, SCNN1G, EGFL8, CHD3, USP13, ADD2, ATP8B1, ADAMTS5, PKMYT1, ADARB2, MBLAC1, IMMT, ZNF429, APOLD1, CEACAM8, ZNF347, CCDC43, UGP2, LEMD3, NPHP3, MED21, MRGPRX1, DNAH6, LPIN1, ZNF626, NPAS3, ZNF721, ZNF839, DLG5, ESCO2, SI, GRB10, NEK8, APCDD1L, RSBN1, NUDT18, ZNF426, EIF4E2, SCYL1, DSCAM, TET1, OR4C15, SCFD2, GAS1, PRLHR, KIAA1549, PLA2G4D, MYLK, REV3L, ARHGAP23, DBR1, GPAM, CDK13, LBP, TRPV1, STAB1, TTN, NLRP4, CSKMT, MDC1, ATP10D, SMAD3, SORCS1, STON2, ANKRD31, NSD3, DEF6, CCDC85A, FOXP3, RRBP1, FBXO40, PTPRB, PHF23, APCDD1, C6orf89, IMPG2, WWC2, SCARA3, PACRGL, UGT2B7, PCDHGA3, FAM186A, RACGAP1, STX11, STYK1, CERT1, TMX3, MYBPC3, VCAN, MICU3, SPAM1, PPP1R10, MATN4, RALGAPA1, KCNMA1, ZNF208, USP24, ALMS1, CEMIP2, F5, MOGS, REST, SLC26A3, ABCA13, GAP43, KIF26B, CTSF, TNRC6C, CCDC71L, ZNF516, ANK2, NECTIN1, MEGF8, SDK1, AMOTL1, ADAMTS19, IQSEC3, TNXB, EBF3, KMT2C, NR2F1, EXT1, COX11, PTF1A, SVOPL, UNC80, ITGA10, DPF3, PDE4A, TACR3, SPATA31H1, CHD6, A1CF, SELPLG, AXDND1, LRP1, SEMA5A, PRDM8, CREB3L1, MSRB3, SORBS2, ATAD2B, BAZ1B, ZNF283, DST, ADAM29, CARMIL3, RRP15, NLRP13, GCNA, AVPR1B, MUC16, DOCK7, SP8, AMOT, SLC27A3, TXNRD1, PRR11, QSOX2, PAX1, RYR2, ZNF844, TOGARAM1, PPP1R3A, C9orf50, GCFC2, NCOA6, ERN1, DPYSL3, SPZ1, TRPA1, TMEM41A, ZNF778, ZNF257, AHNAK, S100A10, FAM181B, EHMT1, FAHD1, CLEC16A, PRRT4, MAMDC2, MYBL2, LSM11, ADAMTS18, DDX52, CCDC138, FMNL1, TRIM67, CALCA, ZNF845, KIF15, DISP2, TCERG1L, MAP3K11, SAXO6, TGOLN2, NCOR2, MED13, KRTAP4-6, AEBP1, SLC35F5, AKAP9, LRRC4, TMEM39A, TTC17, FGF2, ADRA2B, ZNF90, APLF, PTCHD3, FOXP2, WDR53, ZCWPW1, SLC34A2, GMDS, NAV3, TRPS1, SYT1, FBN2, GPR158, EPHB4, SULF2, AKNA, KLC1, GARIN5B, RBM26, BSN, OR8D1, ZFP64, NRN1L, CCN1, MAN1B1, PRG4, CHPF, GPRC5C, FER1L6, SUSD4, MRPL21, ADGRA1, TBKBP1, EVI5L, JPH2, RASGEF1A, EIF5A, YES1, DGKG

Column: ADVS-7-1903410-s003.xlsx-P10-Gene_refGene
Caption: Supporting TableS2  Click here for additional data file
Genes (983): USP54, TP53, CCDC9B, NPSR1, LRWD1, FYCO1, PPFIA2, CSMD1, LMTK3, BTRC, PTGER3, CD1A, UGT3A1, RBMXL2, STK35, FTHL17, KCNK4, KLHDC9, TNFRSF13B, ZSCAN22, URB1, SCN11A, OR52B2, EHMT2, MYRFL, ABI3BP, GRIN2D, GMNC, TMEM216, VRTN, LDLR, DPP10, LRFN3, NLRP4, FMO1, TBC1D9B, FBN3, POU3F3, SALL2, TEFM, SLC7A14, TOR2A, MMP17, ACTRT3, ENPP7, ZNF880, IGSF5, ZNF292, EP300, RXFP3, EYS, THSD7B, KRTAP4-2, LILRB1, PRPF6, ZSWIM7, CHDH, SLC7A10, KRT8, TLE6, PTPN18, TENM1, PTPRH, SYNE1, UNC80, ZFPM2, TRPV6, ADGRL1, WNK2, MAML3, KIF3A, ASTN2, OR6V1, DTX1, GPC1, EIF2B3, PCDHA2, CMTR2, SLC25A38, TTC17, KDM3A, DGKZ, PRDM2, TNRC6B, CBY2, TERT, GAL3ST3, NTSR1, ATXN3, OR11H6, LRIT2, WNK4, TSSK1B, GLE1, POU5F1B, ATG2A, OR7E24, HMGB1, SPTBN1, RC3H2, DDX18, CAMTA1, PHLDB3, DNAH17, GTSE1, PCDH12, SRRM3, PFKFB2, EMILIN1, TRAPPC2, ZNF780B, RNF150, ZNF414, CES5A, AP5Z1, ASB11, SPG11, FIBCD1, KRTAP2-4, ZNF574, KLC1, RGS14, HACD3, ESRRG, CUX1, ABHD8, PTPDC1, CKAP4, ADGRB2, GCSAML, DNAH14, SETD2, PEG3, FAM187B, ZNF646, MAP1B, MYT1L, ARHGEF4, ISLR, MNX1, NR2F1, DBR1, EVX1, ANGPTL2, MPHOSPH8, REEP1, DNMBP, ADAMTS16, TTN, TRIP12, PCDH19, MPP4, ONECUT1, FOXP2, VIT, CMPK2, NCKAP5L, CMTR1, RAI1, GARIN4, MUCL3, MICAL3, TLN2, MLXIPL, RRP8, LSP1, NUDT16, SHPK, NGFR, SPPL2C, SGK1, TIGD6, BUB3, DNTTIP2, ACTL7B, TCF4, LZTS3, PML, SCN3B, CAPRIN2, DPYS, ADAMTS4, TET1, ZNF653, SYT13, BCL11B, CSPG4, BLTP2, HIC2, PODXL, CCDC177, COG6, RTN4RL1, COL6A2, KIAA1217, KANK1, XAB2, NES, NRBP2, RIN2, SBNO2, MUC16, TMEM121B, ABCC12, BTNL3, PDE1A, TTC3, PPP1R3F, ADAMTS2, ANKS6, LYPD6B, SOD3, TMPRSS12, MELTF, TAS2R60, NFKBIZ, CPEB4, PCARE, PRRC2A, LGI3, ZNF98, SRRM2, CSMD2, STX6, RBM47, RIPOR3, B4GALNT1, NLRP12, TMEM179, PDZRN3, BOK, MAN2B2, KIAA1549L, VWA5B1, ADGRA3, CFB, PNLDC1, CASKIN2, OTOG, RABEP2, ZC3H12A, OR51B6, HTR3A, SPATS2L, OR2L5, FBXL14, NXPE1, AMIGO3, AMER2, USH1G, PDLIM2, ADAM19, KLHL33, BRD10, PRADC1, SLC25A35, SETBP1, UBL7, SLC26A1, PRG4, TRMT44, LRRC42, SEC16A, NOTUM, CD5L, CLSTN3, HLX, BMP2K, BRD2, SHE, TMEM198, OR56A3, PHYHD1, YRDC, PCCA, CFAP91, KLHL32, KIFC3, MAP4K1, HERC1, PIAS3, ATP9B, EGFLAM, VCAM1, CAMSAP3, BICRA, PWWP2B, MGAT4A, CD300LG, FRMPD1, MAT1A, CNOT4, ZNF862, ARFGEF3, RAX, DLG1, UMODL1, DUSP15, C2CD4D, HK1, RXRA, TCHH, NEFL, ZC3H11D, GALNT8, PLEKHG4, WNT7B, PCDHGA8, CIAO3, BBC3, OR8D4, ANKRD66, FBXW7, SEC14L3, ARID5B, COL6A3, CUL3, OTX1, CX3CR1, AGAP3, PTGER4, H3-4, POLR1H, COMMD2, CAPN9, STRA6, ZNF778, ADARB1, PGBD5, SPATA13, CYP26C1, MUC4, KCNA4, ARAP3, FCRL2, F13B, KHDC3L, OSBPL10, PIRT, PSMB2, EDC4, PRKD2, DPF3, YIPF5, ADGRF3, ZNF559, CEP131, SDC3, PLXNC1, MICALL1, BICD2, ATP5F1A, TIMMDC1, IFT122, BOD1L1, EPPK1, LGALS3BP, FOXJ3, SERPINB6, GOLGA3, HHIPL1, SBF1, FOXC1, CEP128, ALS2CL, SERPINE2, IPO8, ATP2B3, SESTD1, EME1, EPHA5, KMT2A, ZNF875, DOK3, UVSSA, CTNNAL1, PYM1, GP2, LIMS2, ACSM4, ATRN, RBP4, SNAP25, BCORL1, ZNF746, SSUH2, ZNF729, SMTNL2, MAP3K6, MPP3, MRPL28, ST3GAL4, DOCK4, QSOX2, SLC2A14, KLK14, AHDC1, C16orf86, KRTAP19-5, ARHGAP20, SIGLEC1, KCNG4, FCAR, CDH8, COASY, KIF2B, BAG6, CORO2B, AGMO, KDM3B, FBLN2, PCDHA4, ZNF121, DDX52, LIG1, IFIT5, CTNND2, DVL2, CSMD3, ZNF750, SCN8A, SIGIRR, XRCC5, HERC2, ZNF785, GPR39, UBE2E2, B4GALT7, BTN2A2, TBX5, C1QTNF6, USP2, CCNB3, ECE2, UTP25, ACOT4, MASP1, C1orf116, GATD1, CAPN15, TACC2, CD200, ZNF107, SREBF1, KLHL30, IGDCC3, RIMBP2, CD164L2, ARHGEF17, MCM3AP, CACNA1H, THRAP3, FIBIN, CDK18, FZD6, MPRIP, HECW1, CTU1, SLC36A2, HDAC4, FUT9, CD248, SH3BP1, MEGF10, ABCA2, PMPCA, ZNF682, DENND2B, NTMT2, ADGRE1, CCDC183, LRRN1, EVI5, OR52E2, OR5L1, KDM4C, OR5T2, HLA-G, ADAMTS5, WNT10A, MTNR1A, SBSN, FNTA, CADM2, ANK2, LAMP3, MON1A, ZIC2, LAMA5, CRAMP1, MYO18A, SDHA, IRS4, RNF111, CCNT2, CTTN, ATP2A1, RAB11FIP5, SNED1, HHAT, CDKAL1, CNOT1, BSG, TSNARE1, LRRC49, SNX24, CYP1B1, GASK1A, MDM2, KIAA1210, MUC22, TEX2, PACRG, FOXRED2, TCN2, TAMM41, TNS2, ING5, KCNG1, SLC39A12, SCN5A, ST6GAL2, MAP3K10, SHTN1, SLC35E1, ZRANB2, SERGEF, MFAP3L, HECTD4, PLEKHG3, KMT2D, RIN3, MAPKAPK5, CNGA2, ISG20L2, CAMSAP1, LRP3, RUSC1, ITIH4, PLEC, MTAP, AKAP12, IQCK, ZNF548, NCOR2, STAT2, P3H3, MAP2K1, ADAMTSL3, SPMIP4, AANAT, SPOCK2, EMC7, SLC38A11, CERS5, CLCNKB, NKD2, VAT1L, TRIM10, RNF125, ATP8B2, TARBP1, CATSPER1, KHNYN, FSIP2, EEF2, TNFRSF11A, PPP1R14C, MED16, PEAK1, POLE, CLUH, NEMF, ZNF714, CARMIL2, PRKX, LAMB4, PSMA6, GIPC3, KLK4, SPATA31E1, CDHR1, NKX2-6, RAD51C, ARHGEF28, IGSF10, EFS, ATP8A2, ZC3H12C, ARHGAP12, WRNIP1, SOWAHB, TMPRSS9, ADAMTSL4, ADCY8, ADAR, NIPAL3, ASPM, MATN2, SYAP1, ARID4A, ULBP1, RAB31, ITGB2, GIMAP1, CHL1, PGCKA1, DCDC1, IDH3A, ZNF124, PSMA3, MTMR3, ZNF213, FCN1, DGUOK, CNNM1, ZSCAN25, TPRN, BMP8A, ADCY5, LRRC1, PROC, SACK1H, PROKR2, MMEL1, RADIL, SPEG, SELPLG, GON4L, GRIN3B, FOXL1, SLC16A4, OTUB2, MAEA, NYNRIN, FAM90A1, DNHD1, DNAAF1, WDSUB1, LRP1, BCAS1, SYN3, FLRT2, COL18A1, OCA2, SLC28A3, LEFTY2, SORL1, TTLL8, CYP7A1, PPP1R26, PHRF1, KRTAP2-1, IL18RAP, ELOVL1, PICK1, BEND7, NHSL2, B4GALNT2, PRRG4, PAX5, TGM2, TRH, TP53AIP1, UGT8, ZNF280A, RAB44, GATA2, APOB, DGKH, COL15A1, DLG5, OR13C3, DNAAF9, APBB3, NAGA, FRRS1L, PPP2R2C, ZEB1, CDC42BPB, ABHD18, RUFY4, UBAC2, CTPS1, STAT3, RAB3GAP2, SCN3A, OR5D14, EIF4A1, OAS1, LRRC52, LCT, CLEC4F, DYNC2H1, SOX9, RAF1, TMEM229A, ELP1, ZFHX4, CREBBP, ADRB1, CLIP3, PLCB4, MICAL2, PCLAF, ZWINT, ETFDH, TSSK2, NID1, PIAS4, TENM4, FBLIM1, OR11A1, TUBB1, ZNF208, MYO18B, SIDT1, WIPF1, CUBN, CREB5, ALOX15B, SH3TC1, ADAM7, ARHGAP33, GATM, WDR7, NLRC5, YBX2, CXCL12, DMAC2L, HIPK2, OXA1L, SLC5A5, AKAP19, TAS2R1, ADH1B, RBCK1, TRIM23, ERI3, POFUT1, SEC22A, ZNF536, TRMT9B, LMNTD2, MRM3, BCL2L1, SEMA6B, RTN2, P2RY2, ZNF423, MEX3B, C1orf35, CNNM4, OR5T3, DTNBP1, AXIN1, DAO, BTBD6, FREM3, TRRAP, SLC45A2, NLRP13, KBTBD11, ALG13, KCNT1, ZNF827, DBX2, POU4F3, SORBS1, SLC6A18, MAN1B1, BCL11A, ARHGAP9, RGS4, ANKRD28, CROCC2, IPO13, NBEAL2, STXBP1, ADRA1A, ELN, ZSCAN18, CGNL1, SLC27A1, SLC9A9, ABCF3, KIAA2012, PHACTR3, NECTIN3, ACTBL2, ATP8B3, RAB37, TBX4, NDRG4, PTPN6, HDAC9, PSD3, GRIA2, ROMO1, APOBEC2, SPATA6, CDK13, DRC3, MAP3K20, PITRM1, TEAD4, TNFRSF19, ABHD3, NAT1, FOXO1, OTUD7A, DNAJB8, KANK2, RREB1, PSMD9, SLC25A29, DSCAML1, PTPRF, DCAF4L2, OPA3, TRIM32, C10orf53, MCPH1, WTAP, TNK2, MAP2, TNS3, STON2, GLB1, OR2T1, CADPS2, MAGI1, TRAF7, AMH, HLA-DMB, ANKRD13B, CLASRP, OBSCN, OR2G2, KRT34, APOE, KDM6A, ASAP3, RHBG, TFAP2A, SCN7A, AKR1C4, FOXA3, PDE4DIP, MYOM1, CDH20, PCDHB12, TRAF4, LIN7C, ASTN1, ZNF623, ARRDC1, IDNK, ADGRG4, ZNF689, FHL3, FAM234A, FAT3, NEUROD1, CLCN1, CLTCL1, CYP1A1, KPNB1, CYP4F22, ZNF709, TUT7, SZT2, ENTPD2, LYNX1, KANK4, MSL1, KRTAP19-3, DLEC1, UNC79, PBX1, RGS22, ASB10, MYBBP1A, EFCAB6, CNIH4, TSEN54, PCLO, ASXL3, SALL4, AHNAK, TNC, STAT5B, ECI1, NLRP9, ANKRD31, ASH2L, PEG10, RBFOX1, SSTR1, FAT1, ABCB6, C16orf96, UBE3C, FAM186B, CDC45, ACY3, TTYH2, SPTBN4, ADGRL3, SERINC5, AKT3, PAAF1, OPN1SW, BRSK2, IL1RAPL1, MGAM, ARAF, SMIM20, SEMA3D, AQP8, LILRB3, PLD4, TMPO, COL3A1, FOCAD, ABR, ENTPD3, MCU, ZFR2, FBXO31, SBK1, MFRP, ADD1, ETV1, SLC26A7, SEZ6L, SMARCA4, BCL2, CEP192, CAND2, PGD, AIRE, ITPK1, ULK1, CYREN, KXD1, LRRC66, SLC51B, GAS2L3, CDK16, B4GALT6, RBM18, TRIM61, DDX60, SEPSECS, MORN1, CELA1, RNF187, DISP3, VAMP4, CYSRT1, NANOS3, TTBK1, CNGB1, DMBT1, OSCAR, FAM47C, N4BP2L2, ATAD2, TPO, TRPM2, WASF1, DCST2, GORASP1, LRP1B, BORCS5, TUBA1A, SUGCT, DNAH1, DMRT3, PRAG1, SIPA1L1, TNRC18

Column: ADVS-7-1903410-s005.xlsx-P1-GeneSymbol
Caption: Supporting TableS4  Click here for additional data file
Genes (30): ACACA, ZNF584, TTN, MMP28, IL17RC, DIDO1, ATP5F1B, TFIP11, ADAT3, PI4KA, BPGM, BTBD16, EEF1D, CAPN12, BBS1, PAPPA, CREBBP, DRC1, ZNF142, ZBTB9, PAX6, TICRR, MYRF, QSOX1, SIGLEC12, PLXNA2, KIF1A, ARHGEF17, IQSEC1, ABRA

Column: ADVS-7-1903410-s005.xlsx-P2-GeneSymbol
Caption: Supporting TableS4  Click here for additional data file
Genes (20): TMEM116, GPR149, SPRY4, MPPE1, OVCH2, HKDC1, CPAMD8, CDCA2, ADGRG1, GLUL, WDR90, TOB1, ELF3, SLC16A11, RCE1, SETD2, KAT6A, KCTD5, DAO, TMEM87B

Column: ADVS-7-1903410-s005.xlsx-P3-GeneSymbol
Caption: Supporting TableS4  Click here for additional data file
Genes (20): ABCA1, GALNT8, TXNDC5, TRIM46, IRS2, TGM3, RNF225, BTN3A3, OR2T27, NCK2, SLC9D1, SAFB2, KIAA0319L, CSMD3, PCDHA1, MUC16, DENND2D, TP53, BMP4, TRABD2A

Column: ADVS-7-1903410-s005.xlsx-P4-GeneSymbol
Caption: Supporting TableS4  Click here for additional data file
Genes (20): GABRG3, DCAF12L1, BRINP2, ACSM5, POM121L12, ADSS2, PKHD1, PKM, TEX264, KDM5C, RBMS1, NTN1, ROBO4, ZNF880, IKZF3, PRDM13, CCDC71L, PPT2, TTN, MAP3K15

Column: ADVS-7-1903410-s005.xlsx-P5-GeneSymbol
Caption: Supporting TableS4  Click here for additional data file
Genes (30): NCK2, ABTB1, EVL, KRTAP10-9, BCAR1, PCDHGB6, ATP8A2, EFHC2, GALNT17, MYH8, SLC1A2, KRT34, ANK2, TRPC4, ZNF700, DNAH5, EGFL6, SLC41A2, TAFA4, OR2F1, MPP1, PRKCA, GIT1, TASP1, ZNF148, A2ML1, CITED1, AKT1, TEX47, MARCHF1

Column: ADVS-7-1903410-s005.xlsx-P6-GeneSymbol
Caption: Supporting TableS4  Click here for additional data file
Genes (28): ATF4, MBD5, PHLDA1, AGBL2, SLC25A14, FMN1, RCC1, OR9G4, CUL9, OR5T2, CBLN4, DCAF4L1, USP15, AASDHPPT, ATM, CECR2, WAC, NF1, SLC35A4, GABRA5, CDH23, PLEKHM3, KLK13, NSMCE4A, MCOLN2, TAF4B, ATP8B1, OR5P3

Column: ADVS-7-1903410-s005.xlsx-P7-GeneSymbol
Caption: Supporting TableS4  Click here for additional data file
Genes (20): TMEM26, OR51T1, OSBPL3, PKHD1, TBPL2, TJP2, SETD2, RTN4R, EBLN1, TP53BP1, INSM1, OR2B3, PHRF1, PEG3, KLRG1, GOLGA4, SHISA8, KCTD12, STPG2, PAFAH1B2

Column: ADVS-7-1903410-s005.xlsx-P8-GeneSymbol
Caption: Supporting TableS4  Click here for additional data file
Genes (30): SERPINA4, LRRIQ1, ZNF691, ITSN1, DOK2, TGFB2, LRRC7, SCN11A, ZNF211, RNF213, OR12D2, TADA2A, PRL, TMEM119, DEPDC5, TSHZ2, SELL, TAF1L, ZFP42, GJB1, NWD1, NUDT3, KLHL40, AGTPBP1, RBM3, RARG, RANBP10, MTOR, MYBPC2, SLC44A4
